Source: Rummagene, which extracts columns of genes from supplementary tables. Genes are given as human symbols even where the study used another organism, and not in the table's order.

Genes (65): ACSL5, ADH1B, ADH6, ALDOA, APOC3, AQP9, ARPC2, BPHL, C1orf115, C4BPB, CDO1, CHI3L1, COBLL1, CRAT, CRYL1, CTSC, CXCR4, CYB5A, CYP27A1, CYP2J2, CYP4F12, DDIT4, EPHX2, ETV5, F10, F3, F5, GJB1, GPHN, HNF4A, IGFBP3, IQGAP1, IQGAP2, ITPR2, JPT1, KHK, LAMB1, LECT2, MST1, MTSS1, PAH, PFKFB3, PKLR, PKM, PLG, PLOD2, PPT1, RALA, RGN, RGS1, RGS2, RNASE4, SERPINA10, SERPINC1, SERPINF2, SFTPC, SLC22A7, SLC2A2, SLC30A1, SLC38A1, SPHK1, SULT2A1, TBX3, TM4SF1, TSPAN3
Column: v1.xml-Table_2-GENE

Paper: PMC4060518
